Gene lists read by software from the paper's tables and supplementary files (Rummagene). Names were converted to human gene symbols, whatever the organism studied; row order is not kept.

Genes (20): DUSP9, SLC6A13, CPNE7, RGR, OPTC, HTN1, ESRP1, DES, ABCA4, SFRP5, PRAME, SLC22A8, HRK, TTR, FGF9, CPN1, SPACA1, RPE65, MYOC, PBK
Column: 12886_2025_4509_MOESM6_ESM.xlsx-result-Supplement_Table_2_TOP_20_Genes_in_DEG1_and_Their_Relationship_to_Clinical_Features

Genes (150): ITGB8, COL25A1, ABCB1, PGR, IL6, TULP1, ZEB1, CRX, RBP3, TAGLN, VCAM1, COL9A1, CLU, SCNN1A, SAG, ACTG2, CDH18, AR, EGF, SNAI1, RHO, COL21A1, WNT9A, BMP4, CDH23, AIPL1, ACTA2, C3, GRIK3, ITGA8, SOX2, BMP2, PTGS2, NCAM1, OTX2, SPTBN4, SCN7A, FGF9, PCARE, LGR5, RDH5, COL28A1, SCN9A, DCN, SFRP2, NOG, FRZB, MYH11, FST, HNF4A, ERBB4, CDH3, CNGB1, CDH20, PDGFRA, P3H2, PDE6B, LRAT, GRIK2, RGS9BP, FGF2, COL4A3, TGFB2, SCN3B, WNT9B, ABCA4, CHRD, SELE, FGF10, COL8A1, RSPO1, CDH11, GRIK5, CDH8, ITGA7, BEST1, FGFR2, CACNA1I, MMP2, GLI1, MYLK, IHH, FGF7, NTRK1, EGR1, TPM2, CACNA1G, NGFR, CDHR1, C1S, C6, SLC2A1, GUCY2D, CDH6, PAX6, KRT18, WNT6, WNT5B, BMP3, CDH22, CDH2, SPTBN5, RD3, FZD2, RPE65, SCN2A, TGFA, SCN3A, KITLG, CFI, NGF, SCN2B, ANK3, COL9A2, C4B, C4A, ELN, EGFR, DKK2, WNT2B, THBS4, RLBP1, COL4A6, ANK1, CNN1, ALDH1A1, CFB, GJA1, COL7A1, COL20A1, PROM1, BMP7, SFRP4, C1R, ROM1, CFH, IGF2, COL9A3, CD24, NFASC, ITGB4, ANGPT1, CNGB3, COL4A4, KRT8, MSX1, NTRK2, CTNNA2, COL8A2, GNAT1
Column: 12886_2025_4509_MOESM8_ESM.xlsx-150_genes_in_DEG1-Supplement_Table_4a_150_Key_Candidate_Genes_in_DEG1; 12886_2025_4509_MOESM8_ESM.xlsx-150_genes_in_DEG2-Supplement_Table_4b_150_Key_Candidate_Genes_in_DEG2

Paper: PMC12781388
